Paper: PMC12783308
Gene lists read by software from the paper's tables and supplementary files (Rummagene). Names were converted to human gene symbols, whatever the organism studied; row order is not kept.

Column: 12975_2025_1408_MOESM1_ESM.xlsx-Sheet1-Gene
Genes (7): TNFAIP6 MRC1 CD163 IL6 CCL2 CD86 GDNF
